Paper: PMC9929599
Gene lists read by software from the paper's tables and supplementary files (Rummagene). Names were converted to human gene symbols, whatever the organism studied; row order is not kept.

Column: main.nxml--Gene
Caption: according to the product protocols and calculated using the 2−△△Ct method and qRT-PCR primers (**Table 2**)  Oligonucleotide primers used for quantitative real-time PCRCATSOD1Nrf2IL-6IL-22Claudin-1OccludinZO-1GAPDH
Genes (6): IL6, GAPDH, SOD1, IL22, CAT, TJP1
